Paper: PMC9349761
Gene lists read by software from the paper's tables and supplementary files (Rummagene). Names were converted to human gene symbols, whatever the organism studied; row order is not kept.

Column: HSC-9999-0.nxml--ID
Genes (6): C12orf57 C6 C2 C4A C5 C7
